Source: Rummagene, which extracts columns of genes from supplementary tables. Genes are given as human symbols even where the study used another organism, and not in the table's order.

Genes (7): C2 C3 C4A C5 C6 CD1A CD1D
Column: CNE-527-87.nxml--Motif
Caption: tools are based on the GraphViz API at graphviz.org, developed by AT&T Research, RRID SCR‐00**2**  Motif DefinitionsC1C2C3C4C5C6CRR1R2R3R4R5R25

Paper: PMC5823792
